Paper: PMC12722764
Gene lists read by software from the paper's tables and supplementary files (Rummagene). Names were converted to human gene symbols, whatever the organism studied; row order is not kept.

Column: 41598_2025_3926_MOESM1_ESM.csv--AADAT
Genes (1132): AARS2, AASS, ABAT, ABCA9, ABCB10, ABCB6, ABCB7, ABCB8, ABCD1, ABCD2, ABCD3, ABHD10, ABHD11, ACAA1, ACAA2, ACACA, ACACB, ACAD10, ACAD11, ACAD8, ACAD9, ACADL, ACADM, ACADS, ACADSB, ACADVL, ACAT1, ACCS, ACLY, ACO2, ACOD1, ACOT11, ACOT13, ACOT2, ACOT7, ACOT9, ACP6, ACSF2, ACSF3, ACSL1, ACSL6, ACSM1, ACSM2A, ACSM2B, ACSM3, ACSM4, ACSM5, ACSS1, ACSS3, ADCK1, ADCK2, ADCK5, ADCY10, ADHFE1, AFG1L, AFG3L2, AGK, AGMAT, AGPAT4, AGPAT5, AGXT, AGXT2, AHCYL1, AIFM1, AIFM2, AIFM3, AK2, AK3, AK4, AKAP1, AKAP10, AKR1B10, AKR7A2, ALAS1, ALAS2, ALDH18A1, ALDH1B1, ALDH1L1, ALDH1L2, ALDH2, ALDH3A2, ALDH4A1, ALDH5A1, ALDH6A1, ALDH7A1, ALDH9A1, ALKBH1, ALKBH7, AMACR, AMT, ANGEL2, ANTKMT, APEX1, APOO, APOOL, ARF5, ARG2, ARL2, ARMC10, ARMCX1, ARMCX2, ARMCX3, ARMCX6, ASPNAT, ATAD1, ATAD3A, ATAD3B, ATP23, ATP5F1A, ATP5F1B, ATP5F1C, ATP5F1D, ATP5F1E, ATP5IF1, ATP5MC1, ATP5MC2, ATP5MC3, ATP5ME, ATP5MF, ATP5MF-PTCD1, ATP5MG, ATP5MJ, ATP5MK, ATP5PB, ATP5PD, ATP5PF, ATP5PO, ATPAF1, ATPAF2, ATPSCKMT, AUH, AURKAIP1, BAD, BAK1, BAX, BBC3, BCAT2, BCKDHA, BCKDHB, BCKDK, BCL2, BCL2A1, BCL2L1, BCL2L10, BCL2L11, BCL2L13, BCL2L2, BCO2, BCS1L, BDH1, BID, BIK, BLOC1S1, BNIP3, BNIP3L, BOK, BOLA1, BOLA3, BPHL, C15orf61, C1QBP, C2orf69, C5orf63, C6orf136, C8orf82, CA5A, CA5B, CARS2, CASP3, CASP8, CASP9, CAT, CBR3, CBR4, CCDC127, CCDC51, CCDC90B, CDK5RAP1, CEP89, CHCHD1, CHCHD10, CHCHD2, CHCHD3, CHCHD4, CHCHD5, CHCHD6, CHCHD7, CHDH, CHPT1, CISD1, CISD3, CKMT1A, CKMT1B, CKMT2, CLPB, CLPP, CLPX, CLYBL, CMC1, CMC2, CMC4, CMPK2, COA1, COA3, COA4, COA5, COA6, COA7, COA8, COASY, COMT, COMTD1, COQ10A, COQ10B, COQ2, COQ3, COQ4, COQ5, COQ6, COQ7, COQ8A, COQ8B, COQ9, COX10, COX11, COX14, COX15, COX16, COX17, COX18, COX19, COX20, COX4I1, COX4I2, COX5A, COX5B, COX6A1, COX6A2, COX6B1, COX6B2, COX6C, COX7A1, COX7A2, COX7A2L, COX7B, COX7B2, COX7C, COX8A, COX8C, COXFA4, COXFA4L3, CPOX, CPS1, CPT1A, CPT1B, CPT1C, CPT2, CRAT, CRLS1, CROT, CRY1, CRYZ, CS, CSKMT, CYB5B, CYB5R3, CYC1, CYCS, CYP11A1, CYP11B1, CYP11B2, CYP24A1, CYP27A1, CYP27B1, D2HGDH, DAP3, DARS2, DBI, DBT, DCAKD, DCXR, DDX28, DECR1, DELE1, DGLUCY, DGUOK, DHODH, DHRS1, DHRS2, DHRS4, DHRS7B, DHTKD1, DHX30, DIABLO, DLAT, DLD, DLST, DMAC1, DMAC2, DMAC2L, DMGDH, DMPK, DNA2, DNAJA3, DNAJC11, DNAJC15, DNAJC19, DNAJC28, DNAJC30, DNAJC4, DNLZ, DNM1L, DTYMK, DUS2, DUT, EARS2, ECH1, ECHDC1, ECHDC2, ECHDC3, ECHS1, ECI1, ECI2, ECSIT, EFHD1, EHHADH, ELAC2, ENDOG, EPHX2, ERAL1, ETFA, ETFB, ETFBKMT, ETFDH, ETFRF1, ETHE1, EXD2, EXOG, FABP1, FAHD1, FAHD2A, FAM162A, FAM185A, FARS2, FASN, FASTK, FASTKD1, FASTKD2, FASTKD3, FASTKD4, FASTKD5, FBXL4, FDPS, FDX1, FDX2, FDXR, FECH, FH, FHIT, FIS1, FKBP10, FKBP8, FLAD1, FMC1, FOXRED1, FPGS, FTH1, FTMT, FUNDC1, FUNDC2, FXN, GADD45GIP1, GARS1, GATB, GATC, GATD3, GATM, GCAT, GCDH, GCSH, GDAP1, GFER, GFM1, GFM2, GHITM, GLDC, GLOD4, GLRX2, GLRX5, GLS, GLS2, GLUD1, GLUD2, GLYAT, GLYCTK, GOLPH3, GOT2, GPAM, GPAT2, GPD2, GPT2, GPX1, GPX4, GRHPR, GRPEL1, GRPEL2, GRSF1, GSR, GSTK1, GSTZ1, GTPBP10, GTPBP3, GTPBP6, GUF1, GUK1, HADH, HADHA, HADHB, HAGH, HAO2, HARS2, HCCS, HDHD3, HDHD5, HEBP1, HEMK1, HIBADH, HIBCH, HIGD1A, HIGD2A, HINT1, HINT2, HINT3, HMGCL, HMGCS2, HOGA1, HPDL, HSCB, HSD17B10, HSD17B4, HSD17B8, HSDL1, HSDL2, HSPA9, HSPD1, HSPE1, HTATIP2, HTD2, HTRA2, IARS2, IBA57, IDE, IDH2, IDH3A, IDH3B, IDH3G, IDI1, IFI27, IMMP1L, IMMP2L, IMMT, ISCA1, ISCA2, ISCU, ISOC2, IVD, KARS1, KGD4, KMO, KYAT3, L2HGDH, LACTB, LACTB2, LAP3, LARS2, LDHAL6B, LDHB, LDHD, LETM1, LETM2, LETMD1, LIAS, LIG3, LIPT1, LIPT2, LONP1, LRPPRC, LYPLA1, LYPLAL1, LYRM1, LYRM2, LYRM4, LYRM7, LYRM9, MACROD1, MAIP1, MALSU1, MAOA, MAOB, MARCHF5, MARS2, MAVS, MCAT, MCCC1, MCCC2, MCCD1, MCEE, MCL1, MCRIP2, MCU, MCUB, MCUR1, MDH2, ME2, ME3, MECR, METAP1D, METTL15, METTL17, METTL4, METTL5, METTL8, MFF, MFN1, MFN2, MGARP, MGME1, MGST1, MGST3, MICOS10, MICOS13, MICU1, MICU2, MICU3, MIEF1, MIEF2, MIGA1, MIGA2, MIMS1, MIMS2, MIPEP, MISO1, MIX23, MLYCD, MMAA, MMAB, MMADHC, MMUT, MOCS1, MPC1, MPC1L, MPC2, MPST, MPV17, MPV17L, MPV17L2, MRM1, MRM2, MRM3, MRPL1, MRPL10, MRPL11, MRPL12, MRPL13, MRPL14, MRPL15, MRPL16, MRPL17, MRPL18, MRPL19, MRPL2, MRPL20, MRPL21, MRPL22, MRPL23, MRPL24, MRPL27, MRPL28, MRPL3, MRPL30, MRPL32, MRPL33, MRPL34, MRPL35, MRPL36, MRPL37, MRPL38, MRPL39, MRPL4, MRPL40, MRPL41, MRPL42, MRPL43, MRPL44, MRPL45, MRPL46, MRPL47, MRPL48, MRPL49, MRPL50, MRPL51, MRPL52, MRPL53, MRPL54, MRPL55, MRPL57, MRPL58, MRPL9, MRPS10, MRPS11, MRPS12, MRPS14, MRPS15, MRPS16, MRPS17, MRPS18A, MRPS18B, MRPS18C, MRPS2, MRPS21, MRPS22, MRPS23, MRPS24, MRPS25, MRPS26, MRPS27, MRPS28, MRPS30, MRPS31, MRPS33, MRPS34, MRPS35, MRPS5, MRPS6, MRPS7, MRPS9, MRRF, MRS2, MSRA, MSRB2, MSRB3, MT-ATP6, MT-ATP8, MT-CO1, MT-CO2, MT-CO3, MT-CYB, MT-ND1, MT-ND2, MT-ND3, MT-ND4, MT-ND4L, MT-ND5, MT-ND6, MTARC1, MTARC2, MTCH1, MTCH2, MTERF1, MTERF2, MTERF3, MTERF4, MTFMT, MTFP1, MTFR1, MTFR1L, MTFR2, MTG1, MTG2, MTHFD1L, MTHFD2, MTHFD2L, MTHFS, MTIF2, MTIF3, MTO1, MTPAP, MTRES1, MTRF1, MTRF1L, MTRFR, MTX1, MTX2, MTX3, MUL1, MUTYH, MYG1, MYO19, NADK2, NAGS, NARS2, NAXD, NAXE, NBR1, NDUFA1, NDUFA10, NDUFA11, NDUFA12, NDUFA13, NDUFA2, NDUFA3, NDUFA5, NDUFA6, NDUFA7, NDUFA8, NDUFA9, NDUFAB1, NDUFAF1, NDUFAF2, NDUFAF3, NDUFAF4, NDUFAF5, NDUFAF6, NDUFAF7, NDUFAF8, NDUFB1, NDUFB10, NDUFB11, NDUFB2, NDUFB3, NDUFB4, NDUFB5, NDUFB6, NDUFB7, NDUFB8, NDUFB9, NDUFC1, NDUFC2, NDUFS1, NDUFS2, NDUFS3, NDUFS4, NDUFS5, NDUFS6, NDUFS7, NDUFS8, NDUFV1, NDUFV2, NDUFV3, NEU4, NFS1, NFU1, NGRN, NIF3L1, NIPSNAP1, NIPSNAP2, NIPSNAP3A, NIPSNAP3B, NIT1, NIT2, NLN, NLRX1, NME3, NME4, NME6, NMNAT3, NNT, NOA1, NOCT, NRDC, NSUN2, NSUN3, NSUN4, NT5DC2, NT5DC3, NT5M, NTHL1, NUBPL, NUDT13, NUDT19, NUDT2, NUDT5, NUDT6, NUDT8, NUDT9, OAT, OCIAD1, OCIAD2, OGDH, OGDHL, OGG1, OMA1, OPA1, OPA3, OSBPL1A, OSGEPL1, OTC, OXA1L, OXCT1, OXCT2, OXLD1, OXNAD1, OXR1, OXSM, PABPC5, PAICS, PAM16, PANK2, PARK7, PARL, PARS2, PC, PCBD2, PCCA, PCCB, PCK2, PDE12, PDE2A, PDF, PDHA1, PDHA2, PDHB, PDHX, PDK1, PDK2, PDK3, PDK4, PDP1, PDP2, PDPR, PDSS1, PDSS2, PET100, PET117, PEX11B, PGAM5, PGS1, PHB1, PHB2, PHYH, PICK1, PIF1, PIGBOS1, PINK1, PISD, PITRM1, PLD6, PLGRKT, PLPBP, PLSCR3, PMAIP1, PMPCA, PMPCB, PNKD, PNPLA8, PNPO, PNPT1, POLB, POLDIP2, POLG, POLG2, POLQ, POLRMT, PPA2, PPIF, PPM1K, PPOX, PPTC7, PRDX2, PRDX3, PRDX4, PRDX5, PRDX6, PRELID1, PRELID2, PRELID3A, PRELID3B, PREPL, PRIMPOL, PRKACA, PRKN, PRODH, PRODH2, PRORP, PRSS35, PRXL2A, PTCD1, PTCD2, PTCD3, PTGES2, PTGR3, PTPMT1, PTRH1, PTRH2, PUS1, PUSL1, PXMP2, PXMP4, PYCR1, PYCR2, PYURF, QDPR, QRSL1, QTRT1, RAB24, RAB5IF, RARS2, RBFA, RCC1L, RDH13, RDH14, RECQL4, REXO2, RFK, RHOT1, RHOT2, RIDA, RMDN1, RMDN3, RMND1, RNASEH1, ROMO1, RPIA, RPUSD3, RPUSD4, RSAD1, RTL10, RTN4IP1, SAMM50, SARDH, SARS2, SCO1, SCO2, SCP2, SDHA, SDHAF1, SDHAF2, SDHAF3, SDHAF4, SDHB, SDHC, SDHD, SDR39U1, SDSL, SELENOO, SEPTIN4, SERAC1, SERHL2, SETD9, SFXN1, SFXN2, SFXN3, SFXN4, SFXN5, SHMT2, SIRT3, SIRT4, SIRT5, SLC25A1, SLC25A10, SLC25A11, SLC25A12, SLC25A13, SLC25A14, SLC25A15, SLC25A16, SLC25A18, SLC25A19, SLC25A20, SLC25A21, SLC25A22, SLC25A23, SLC25A24, SLC25A25, SLC25A26, SLC25A27, SLC25A28, SLC25A29, SLC25A3, SLC25A30, SLC25A31, SLC25A32, SLC25A33, SLC25A34, SLC25A35, SLC25A36, SLC25A37, SLC25A38, SLC25A39, SLC25A4, SLC25A40, SLC25A41, SLC25A42, SLC25A43, SLC25A44, SLC25A45, SLC25A46, SLC25A47, SLC25A48, SLC25A5, SLC25A51, SLC25A52, SLC25A53, SLC25A6, SLC30A9, SLC8B1, SLIRP, SMDT1, SMIM20, SMIM8, SNAP29, SND1, SOD1, SOD2, SPATA19, SPATA20, SPG7, SPHK2, SPHKAP, SPIRE1, SPR, SPRYD4, SPTLC2, SQOR, SSBP1, STAR, STARD7, STOM, STOML2, STX17, STYXL1, SUCLA2, SUCLG1, SUCLG2, SUGCT, SUOX, SUPV3L1, SURF1, SYNJ2BP, TACO1, TAMM41, TARS2, TCAIM, TDRKH, TEFM, TFAM, TFB1M, TFB2M, THEM4, THEM5, THG1L, THNSL1, TIMCC, TIMM10, TIMM10B, TIMM13, TIMM17A, TIMM17B, TIMM21, TIMM22, TIMM23, TIMM29, TIMM44, TIMM50, TIMM8A, TIMM8B, TIMM9, TIMMDC1, TK2, TMEM11, TMEM126A, TMEM126B, TMEM143, TMEM14C, TMEM177, TMEM186, TMEM205, TMEM65, TMEM70, TMLHE, TOMM20, TOMM20L, TOMM22, TOMM34, TOMM40, TOMM40L, TOMM5, TOMM6, TOMM7, TOMM70, TOP1MT, TOP3A, TRAP1, TRIAP1, TRIT1, TRMT1, TRMT10C, TRMT2B, TRMT5, TRMT61B, TRMU, TRNT1, TRUB2, TSFM, TSPO, TST, TSTD1, TTC19, TUFM, TWNK, TXN2, TXNRD1, TXNRD2, UCP1, UCP2, UCP3, UNG, UQCC1, UQCC2, UQCC3, UQCC4, UQCR10, UQCR11, UQCRB, UQCRC1, UQCRC2, UQCRFS1, UQCRH, UQCRQ, USP30, VARS2, VDAC1, VDAC2, VDAC3, VPS13D, VWA8, WARS2, XPNPEP3, YARS2, YBEY, YME1L1, YRDC
